Paper: PMC10013873 (part 1 of 7)
Gene lists read by software from the paper's tables and supplementary files (Rummagene). Names were converted to human gene symbols, whatever the organism studied; row order is not kept.

Column: pnas.2206758120.sd13.xlsx-Dataset_S13-2000-2022_QIAGEN_All_rights_reserved
Caption: Dataset S013 (XLSX)  Click here for additional data file
Genes (445): EIF2A, MECP2, TEAD1, PRKAG3, DDX3X, MAP2K5, E2F4, RNF20, CSF3, PTCH1, ALYREF, EGR1, APEX1, BACH1, AKAP13, MKNK2, SS18, EPHA2, MEF2C, FGF14, SOD1, AXIN1, ELANE, TRPM3, RARA, NAMPT, OMG, CREBBP, FGFR1, PDGFRA, COL18A1, HGS, INHBE, GAST, TCF20, RYR1, TET1, RNF5, MAPK8IP2, FANK1, OPRK1, EPHB1, PPARGC1B, ANKH, RAB7A, CLPX, EIF5A2, HIVEP3, CSF2RB, ATP1A2, PROK2, GKN1, PCYT1A, HIVEP2, EGF, ARHGEF17, SRSF3, SLC22A5, LRIG3, FGFR3, RNF139, DDX5, ZMIZ2, AMELX, FAF2, GRM5, TCF7L2, SHC1, CTSG, AREG, MAT2A, APP, TRAK2, CDK5R2, VHL, HTT, LONP1, SCN7A, ARHGEF25, NPVF, MEF2D, RPS6KA5, RHO, CSF3R, RING1, ATN1, NPS, STRAP, OGA, ANKS1A, MET, PAQR3, RNF187, RELA, IDH2, PTGER4, HRAS, TP53, TH, FGF2, MLXIPL, BMP4, MAPK8IP1, IL2RA, DLGAP3, F2, POU4F3, FOSL1, CHRM1, PENK, HDAC6, NTRK1, FOXO1, INSR, MAPK8, DRD3, S100B, SPTBN2, TAX1BP3, GFRA1, EPO, TBP, DSCAML1, SCN1B, HPRT1, TREM1, F2RL3, NSD2, CFL1, RAB23, MPZ, UBE2V1, MYOC, CSF1R, SGK1, GAD1, TNFSF11, MAP3K1, PTF1A, RICTOR, SH2B2, WBP2, RXRA, CD3E, S1PR2, EPCAM, CA9, RAB5B, EPOR, ZC3H12A, SORL1, C1QL1, TGFB1, ADAM10, KISS1R, TAL1, SREBF2, NGF, IL1A, ALK, NGFR, KLHL17, BATF2, ACP1, IRAK4, SOAT1, FOXQ1, CXCL12, CHADL, MAPK1, GPS1, NPM1, NUCB2, JAGN1, TFPI2, FOS, BAG1, RB1, MEMO1, SIRT7, CST5, KCNJ2, MYCN, SERPINE1, POMC, EGR3, GAB2, WNT1, SNAPC1, RNASEH1, BICC1, ADRB3, DDX21, NTRK2, RAC1, SNAPC4, ZNF467, IL17RA, RIPK1, TOR2A, GLI3, HLX, MAPK12, N4BP1, MAPK3, MAP2K1, MAPK15, SMARCA4, VGLL3, GCNT1, GLI1, S1PR3, STK11, GPHA2, ELL, DLST, EPGN, NRTN, ZNF367, RAMP3, GFI1, VAV1, GRAP, CREB1, SDC1, TGFB3, KIFAP3, CD160, CDK5, TIMP3, CDH1, CCR8, STAT3, HIC1, MFSD2A, NCOA1, BRD2, HMGA1, RPS6KA4, SMAD1, FBXW7, DRD2, UQCC3, ZFP36, LHX5, GRP, PDGFRB, NDUFAB1, AGTRAP, HNF4A, GRM3, NRXN1, KRAS, GNRH1, TIAL1, GCLM, RASSF1, IL2RB, BTG1, ITGA5, DSCAM, FOXP1, CLPP, SRF, SNAPC3, GCLC, LIPE, TCF4, MRTFB, ZYX, STAT5B, DACT1, SMAD2, KCNK9, PLAT, ZNRF3, FADD, MST1R, NRG2, ASCL1, SMAD4, SMAD3, ADAP1, IRF8, RPE65, GSN, JAK1, FOXO3, SLC1A2, PRKG2, ITSN1, PRR7, SP1, IAPP, PTX3, PPP3CC, SPTBN1, CAMK2A, EXOSC10, GNPTAB, REST, TNR, INSIG1, PTPN11, TIAM1, IGF1R, NFYA, MAP3K3, RHOA, GSE1, NRG1, MAP3K12, CALCA, EPAS1, PELP1, IL11, RNF7, GPHB5, FGR, RBPJ, TEX11, FLT1, DIO2, HIF1A, LCK, BCL3, AATF, IL1B, MAP3K8, KLF5, ACVR1C, IPMK, DLX5, DLX2, PRNP, OGT, DLX1, HSF2, UTS2, SNAPC2, CAMK4, GABRG2, KLHL2, GNRH2, USP22, GNAS, SLC1A1, CREM, PHF6, OPRD1, NTF3, FRAT1, SEPTIN5, MAPK14, RAE1, CD40LG, KMT2D, ARHGEF28, PLA2R1, PROM2, GDF11, MVP, ARID1B, IL4, DRD1, DYNLL1, PTK2B, PPARGC1A, H1-1, YAP1, ISLR, TNF, ELK4, TGFA, DAB2, FEV, SOCS3, DACH1, ETS2, INS, CASZ1, KIDINS220, ESR1, AGT, NMB, HMGN1, CALCR, CAB39L, FES, FBXO25, CTNNB1, HOXC6, FOXL2, ATF1, BORCS8-MEF2B, MAPK10, VEGFA, IL33, ELK1, RANBP9, DICER1, MAGED1, SNCA, FICD, WSB1, HGF, CTF1, NCOR2, TBPL1, ESRRG, NOTCH2, CSF2RA, BMP2, HDAC5, ARHGEF11, PRKCE, EGFR, ATP5IF1, PSMB11, FCRL4, PRRX1, IL17A, CDC42, CYP19A1, TRH, ADGRE2, NR3C1, RAB11FIP3, NLGN2, GCG, MAPK9, SAFB2, ARHGAP31, SP3, IL3, LARP1, ADAMTS7, INHBC, IGF1, PTHLH, LAS1L, RXRB, CDK19, PPY, GPER1

Column: pnas.2206758120.sd14.xlsx-Dataset_S14-ATP1A3
Caption: Dataset S014 (XLSX)  Click here for additional data file
Genes (9): YY1AP1, AGRN, LRRC47, ANKRD11, HECTD4, AJM1, NOC2L, KLHL17, GNB1

Column: pnas.2206758120.sd14.xlsx-Dataset_S14-CAMK2A
Caption: Dataset S014 (XLSX)  Click here for additional data file
Genes (9): RNF146, PCDHAC2, KMT2A, KCNAB2, KLHL17, PRDM16, LRP1, SCNN1D, ATAD3A

Column: pnas.2206758120.sd14.xlsx-Dataset_S14-CAMK2B
Caption: Dataset S014 (XLSX)  Click here for additional data file
Genes (9): GNB1, AGO2, SKI, AGRN, VAMP3, GNAS, CHD5, NREP, DSCAM

Column: pnas.2206758120.sd14.xlsx-Dataset_S14-CDK13
Caption: Dataset S014 (XLSX)  Click here for additional data file
Genes (9): KMT2A, PCDHGA12, ENO1, MEGF6, DNAJC11, LRRC47, UBE2J2, UBE2D3, KMT2D

Column: pnas.2206758120.sd14.xlsx-Dataset_S14-CEP290
Caption: Dataset S014 (XLSX)  Click here for additional data file
Genes (9): KCNAB2, TRRAP, SCNN1D, TGIF1, PCDHA4, PIK3CD, PINK1, KMT2B, RERE

Column: pnas.2206758120.sd14.xlsx-Dataset_S14-CHKB
Caption: Dataset S014 (XLSX)  Click here for additional data file
Genes (8): ASH1L, RPL22, DVL1, CAMTA1, MROH1, NRGN, TMEM201, ALPL

Column: pnas.2206758120.sd14.xlsx-Dataset_S14-CNOT3
Caption: Dataset S014 (XLSX)  Click here for additional data file
Genes (9): CAMK2N1, AGO1, CHD8, DYNC1I2, ATAD3B, ACOT7, RERE, CASZ1, RUNX3

Column: pnas.2206758120.sd14.xlsx-Dataset_S14-ADNP
Caption: Dataset S014 (XLSX)  Click here for additional data file
Genes (9): GRIN2B, GPR161, ZSWIM8, DNAJC11, CASZ1, TNFRSF8, VAMP2, EPB41, TMEM52

Column: pnas.2206758120.sd14.xlsx-Dataset_S14-ALDH5A1
Caption: Dataset S014 (XLSX)  Click here for additional data file
Genes (9): MED13L, KIF1B, SPEN, MRAS, ADGRB1, VAMP3, EXO5, CFAP74, LYNX1

Column: pnas.2206758120.sd14.xlsx-Dataset_S14-ALG6
Caption: Dataset S014 (XLSX)  Click here for additional data file
Genes (9): SCN2A, UQCRH, UBE4B, TCAF1, EPHA2, SUV39H2, GABRD, PARK7, CPLX2

Column: pnas.2206758120.sd14.xlsx-Dataset_S14-ARHGEF9
Caption: Dataset S014 (XLSX)  Click here for additional data file
Genes (9): CAPZB, CPLX1, SYNCRIP, DHX16, ANK2, EPS15, MFN2, ENO1, SKI

Column: pnas.2206758120.sd14.xlsx-Dataset_S14-ARID1B
Caption: Dataset S014 (XLSX)  Click here for additional data file
Genes (9): WTAP, TNFRSF14, ADGRL1, CALM1, PGD, PINK1, DNAJC6, CHD2, MTOR

Column: pnas.2206758120.sd14.xlsx-Dataset_S14-DMPK
Caption: Dataset S014 (XLSX)  Click here for additional data file
Genes (9): GNAI3, ECE1, FBXO2, VPS13D, PRAMEF20, NOTCH1, CALM3, BID, ARHGEF16

Column: pnas.2206758120.sd14.xlsx-Dataset_S14-EEF1A2
Caption: Dataset S014 (XLSX)  Click here for additional data file
Genes (9): SPRN, MEGF6, PRDM2, MFN2, HSPG2, BRD2, PRAMEF22, KCNA3, KDM6B

Column: pnas.2206758120.sd14.xlsx-Dataset_S14-DYRK1A
Caption: Dataset S014 (XLSX)  Click here for additional data file
Genes (9): CDK2AP1, ATP5PB, EPHB2, SPEN, EFHD2, CCDC27, ASPNAT, FASN, CLUH

Column: pnas.2206758120.sd14.xlsx-Dataset_S14-FOXP1
Caption: Dataset S014 (XLSX)  Click here for additional data file
Genes (9): ZBTB17, ZFHX3, ARF3, PADI2, DHX15, NIPAL3, GPR137, NPHP4, ATP1A1

Column: pnas.2206758120.sd14.xlsx-Dataset_S14-ADSL
Caption: Dataset S014 (XLSX)  Click here for additional data file
Genes (8): CACTIN, HOMER3, UBR4, SPTBN1, IGSF21, SV2A, NCS1, CHD5

Column: pnas.2206758120.sd14.xlsx-Dataset_S14-AHI1
Caption: Dataset S014 (XLSX)  Click here for additional data file
Genes (9): HORMAD1, RHOB, ACOT7, ALDH4A1, ADGRB2, FOXP1, EIF4G3, MADD, HMGN2

Column: pnas.2206758120.sd14.xlsx-Dataset_S14-CDKL5
Caption: Dataset S014 (XLSX)  Click here for additional data file
Genes (9): AHDC1, DIRAS2, ECE1, ESPN, MDK, WDFY3, S100A13, UBR4, SPDYE2B

Column: pnas.2206758120.sd14.xlsx-Dataset_S14-DEPDC5
Caption: Dataset S014 (XLSX)  Click here for additional data file
Genes (9): PLEKHG5, SNAP25, MEIS2, HCRTR1, S100A1, EMC1, AGO3, HP1BP3, MACF1

Column: pnas.2206758120.sd14.xlsx-Dataset_S14-DHX30
Caption: Dataset S014 (XLSX)  Click here for additional data file
Genes (9): EPHB2, ATP1A2, AKR7A2, RNF145, TMEM39B, ZBTB48, TPPP, TRIO, TENM2

Column: pnas.2206758120.sd14.xlsx-Dataset_S14-EBF3
Caption: Dataset S014 (XLSX)  Click here for additional data file
Genes (9): USP48, TXLNA, PTPN20, NDUFS2, RNF38, CAPZB, RERE, BCL11A, SYNGR1

Column: pnas.2206758120.sd14.xlsx-Dataset_S14-C12orf57
Caption: Dataset S014 (XLSX)  Click here for additional data file
Genes (9): MGST3, ARID1B, SPSB1, YWHAG, DDOST, RPL15, BSDC1, PTPN20, KDM1A

Column: pnas.2206758120.sd14.xlsx-Dataset_S14-CACNA1C
Caption: Dataset S014 (XLSX)  Click here for additional data file
Genes (9): CSMD2, RAP1GAP, LHFPL4, TMEM201, ABHD17A, SOCS2, HNRNPR, SYNGAP1, ATP1B1

Column: pnas.2206758120.sd14.xlsx-Dataset_S14-EP300
Caption: Dataset S014 (XLSX)  Click here for additional data file
Genes (9): TSPAN7, ELOA, TK2, TNR, CDC42, RBP7, COL9A2, KAT6A, TENM1

Column: pnas.2206758120.sd14.xlsx-Dataset_S14-GATM
Caption: Dataset S014 (XLSX)  Click here for additional data file
Genes (9): RASAL2, SMAP2, PRAMEF14, C1QC, TMEM254, DYRK1A, RGS7BP, CASZ1, MACO1

Column: pnas.2206758120.sd14.xlsx-Dataset_S14-DEAF1
Caption: Dataset S014 (XLSX)  Click here for additional data file
Genes (9): GRHL3, RPL11, GLUL, ARHGAP35, TP53I11, NCKAP1, MTOR, NBPF15, FOXO6

Column: pnas.2206758120.sd14.xlsx-Dataset_S14-DMD
Caption: Dataset S014 (XLSX)  Click here for additional data file
Genes (9): AGTRAP, VPS51, SRRM1, ASPM, HIVEP3, WDR4, PLP1, TENM2, SFN

Column: pnas.2206758120.sd14.xlsx-Dataset_S14-EHMT1
Caption: Dataset S014 (XLSX)  Click here for additional data file
Genes (9): YWHAZ, SCP2, WASF2, WDTC1, PRAMEF19, CSRP1, CLCN6, GPM6A, CDC42BPB

Column: pnas.2206758120.sd14.xlsx-Dataset_S14-FMR1
Caption: Dataset S014 (XLSX)  Click here for additional data file
Genes (9): SYT2, NPPA, FAT4, ARID1A, B4GAT1, ACBD5, PODN, ATP1B1, STX12

Column: pnas.2206758120.sd14.xlsx-Dataset_S14-ANKRD11
Caption: Dataset S014 (XLSX)  Click here for additional data file
Genes (9): TEF, PPFIA4, AP4S1, C2CD5, TNFRSF8, LRP5, ATP5IF1, NFIA, EYA3

Column: pnas.2206758120.sd14.xlsx-Dataset_S14-ARX
Caption: Dataset S014 (XLSX)  Click here for additional data file
Genes (9): MBP, EPB41, PATJ, AHDC1, PLXNB2, TCAF2, VPS13D, NFASC, BCAR1

Column: pnas.2206758120.sd14.xlsx-Dataset_S14-ASXL3
Caption: Dataset S014 (XLSX)  Click here for additional data file
Genes (9): SERTAD4, FBN1, CDK5R1, NPIPA1, PRAMEF12, BZW1, MECR, PUM1, SRSF11

Column: pnas.2206758120.sd14.xlsx-Dataset_S14-CHD1
Caption: Dataset S014 (XLSX)  Click here for additional data file
Genes (9): ARF1, WAC, PTPRU, GPHRB, FABP3, MSH4, PRAMEF1, CUX1, APOE

Column: pnas.2206758120.sd14.xlsx-Dataset_S14-CHD2
Caption: Dataset S014 (XLSX)  Click here for additional data file
Genes (9): DYNC1H1, YTHDF2, LCK, PRAMEF4, DRC8, ASB17, PHYHIP, ACTA1, TNRC18

Column: pnas.2206758120.sd14.xlsx-Dataset_S14-CHD7
Caption: Dataset S014 (XLSX)  Click here for additional data file
Genes (9): KMT2C, MARCKSL1, KAZN, IFI44L, ADGRB2, ACTN2, B3GAT1, EXD2, PRPF8

Column: pnas.2206758120.sd14.xlsx-Dataset_S14-CHD8
Caption: Dataset S014 (XLSX)  Click here for additional data file
Genes (9): GSE1, ADGRL2, DDI2, GNB1, HUWE1, FH, TXLNA, YARS1, FOXJ3

Column: pnas.2206758120.sd14.xlsx-Dataset_S14-CNKSR2
Caption: Dataset S014 (XLSX)  Click here for additional data file
Genes (9): YWHAQ, LCK, SLC35A3, QKI, HPCA, FBLIM1, TRRAP, NBEA, GART

Column: pnas.2206758120.sd14.xlsx-Dataset_S14-DDX3X
Caption: Dataset S014 (XLSX)  Click here for additional data file
Genes (9): SFPQ, SPEN, TMOD2, LRP1, DLGAP3, HNRNPF, ZNF462, OLFM3, HPCAL1

Column: pnas.2206758120.sd14.xlsx-Dataset_S14-DHCR7
Caption: Dataset S014 (XLSX)  Click here for additional data file
Genes (9): ADGRL1, VAV3, ING1, CLCNKB, SFPQ, HERC2, ATP6V0D1, DLGAP3, VSNL1

Column: pnas.2206758120.sd14.xlsx-Dataset_S14-BCL11A
Caption: Dataset S014 (XLSX)  Click here for additional data file
Genes (9): ZMYM4, GNAO1, EPHA2, NCDN, KCTD1, RAI1, TAF13, GDF7, SMARCA4

Column: pnas.2206758120.sd14.xlsx-Dataset_S14-CIC
Caption: Dataset S014 (XLSX)  Click here for additional data file
Genes (9): NBPF1, GNAZ, CYB561D1, KLC2, POLR2A, SPAST, AGO3, TRAPPC3, HADHB

Column: pnas.2206758120.sd14.xlsx-Dataset_S14-CNTNAP2
Caption: Dataset S014 (XLSX)  Click here for additional data file
Genes (8): AGO4, CROCC, GSTM3, KLF7, RYR2, SHANK2, MAPRE3, MAP7D1

Column: pnas.2206758120.sd14.xlsx-Dataset_S14-FOXG1
Caption: Dataset S014 (XLSX)  Click here for additional data file
Genes (9): MACF1, SCD, EHD3, SCN8A, MOB4, PADI1, STRIP1, CLSPN, KMT2D

Column: pnas.2206758120.sd14.xlsx-Dataset_S14-AHDC1
Caption: Dataset S014 (XLSX)  Click here for additional data file
Genes (9): MAPK1, MED12, PABPC4, EP400, NDUFC1, PADI3, MOV10, AGO1, NRXN1

Column: pnas.2206758120.sd14.xlsx-Dataset_S14-BRAF
Caption: Dataset S014 (XLSX)  Click here for additional data file
Genes (9): NUP62, AMPD1, ALDOC, CAP1, ACACA, ARHGEF10L, ASXL3, NCDN, SPTBN1

Column: pnas.2206758120.sd14.xlsx-Dataset_S14-HCN1
Caption: Dataset S014 (XLSX)  Click here for additional data file
Genes (9): SLC2A1, CDK5R2, CSDE1, PHF8, BLTP1, ALDH4A1, RTN4, TBR1, THRAP3

Column: pnas.2206758120.sd14.xlsx-Dataset_S14-IQSEC2
Caption: Dataset S014 (XLSX)  Click here for additional data file
Genes (8): SRRM2, ATP1A1, PTCH1, SNRNP200, RAB1A, PTPRF, STK40, UBR4

Column: pnas.2206758120.sd14.xlsx-Dataset_S14-MBOAT7
Caption: Dataset S014 (XLSX)  Click here for additional data file
Genes (9): EMC1, AAK1, UBR5, KIF2C, MTF1, IGSF3, CHD4, RAB34, NDRG2

Column: pnas.2206758120.sd14.xlsx-Dataset_S14-MECP2
Caption: Dataset S014 (XLSX)  Click here for additional data file
Genes (9): GLUL, RBPJ, CAPZB, CACNA1C, SF3A3, CD101, AHDC1, RPS8, ATP6V1B1

Column: pnas.2206758120.sd14.xlsx-Dataset_S14-HUWE1
Caption: Dataset S014 (XLSX)  Click here for additional data file
Genes (9): ADAP1, MICOS10, ACTG2, MTOR, SRCAP, RIF1, NBPF8, GRIK3, PRDX1

Column: pnas.2206758120.sd14.xlsx-Dataset_S14-KPTN
Caption: Dataset S014 (XLSX)  Click here for additional data file
Genes (9): NBL1, GRIN1, SKIL, PABPC4, PEX11B, IMMT, ACTB, PTEN, AKR1A1

Column: pnas.2206758120.sd14.xlsx-Dataset_S14-MBD5
Caption: Dataset S014 (XLSX)  Click here for additional data file
Genes (9): FAAH, DPP4, MACF1, DOT1L, SPATS2L, NUDT17, AGPAT3, UBXN10, SLC8A2

Column: pnas.2206758120.sd14.xlsx-Dataset_S14-NF1
Caption: Dataset S014 (XLSX)  Click here for additional data file
Genes (9): NBPF14, RLF, TAF6, CKB, PHF2, ABCA2, PINK1, CMPK1, SCN2A

Column: pnas.2206758120.sd14.xlsx-Dataset_S14-NR2F1
Caption: Dataset S014 (XLSX)  Click here for additional data file
Genes (9): SCN1A, ECE1, CPT2, DLL1, YBX1, RO60, PLEKHO1, PPFIA3, NDRG4

Column: pnas.2206758120.sd14.xlsx-Dataset_S14-HDAC4
Caption: Dataset S014 (XLSX)  Click here for additional data file
Genes (9): PTPRF, PRKACB, UBR5, CASP8AP2, TSPAN4, APH1A, HSPG2, PLPP3, SLC25A12

Column: pnas.2206758120.sd14.xlsx-Dataset_S14-HOXA1
Caption: Dataset S014 (XLSX)  Click here for additional data file
Genes (8): ZNF687, ATP1A3, MED13, CDC42, YAF2, ADAM23, KDM4A, DOCK7

Column: pnas.2206758120.sd14.xlsx-Dataset_S14-KAT6A
Caption: Dataset S014 (XLSX)  Click here for additional data file
Genes (9): ZBTB40, DNAJC6, POGZ, PTEN, MYH9, MAP2, RNF220, YIF1B, ITPR1

Column: pnas.2206758120.sd14.xlsx-Dataset_S14-MEF2C
Caption: Dataset S014 (XLSX)  Click here for additional data file
Genes (9): ZBTB14, EPHB2, LRRC41, PDE4B, ARPC2, POLR2A, FLG, CLTC, DMTN

Column: pnas.2206758120.sd14.xlsx-Dataset_S14-NSD1
Caption: Dataset S014 (XLSX)  Click here for additional data file
Genes (8): CBX6, ZEB1, FLNA, FAF1, WNT10A, SGIP1, ZNF292, KDM1A

Column: pnas.2206758120.sd14.xlsx-Dataset_S14-HERC2
Caption: Dataset S014 (XLSX)  Click here for additional data file
Genes (9): LUZP1, ZNF704, GNG12, ILF2, OSBPL9, SPTB, UPF1, ZFAND6, NDUFA10

Column: pnas.2206758120.sd14.xlsx-Dataset_S14-KMT2A
Caption: Dataset S014 (XLSX)  Click here for additional data file
Genes (9): TUT4, CRTC2, ZFX, HTR1D, MBD5, FKBP8, PCDH17, LRRC7, IL5RA

Column: pnas.2206758120.sd14.xlsx-Dataset_S14-KMT2C
Caption: Dataset S014 (XLSX)  Click here for additional data file
Genes (9): CHD7, UBAP2L, ZYG11B, LRRC40, TSPYL4, SYNGAP1, ZMYND11, HNRNPR, ARPC4

Column: pnas.2206758120.sd14.xlsx-Dataset_S14-PCCA
Caption: Dataset S014 (XLSX)  Click here for additional data file
Genes (9): NEGR1, HCFC1, SLC6A1, ELOA, ALDOA, TNRC6B, LRP8, ZNF48, FLAD1

Column: pnas.2206758120.sd14.xlsx-Dataset_S14-PCCB
Caption: Dataset S014 (XLSX)  Click here for additional data file
Genes (9): ASH1L, PRPF38A, ZNF655, DHX30, ANKRD17, SYN2, ARRB1, HMGCL, CRYZ

Column: pnas.2206758120.sd14.xlsx-Dataset_S14-PCDH19
Caption: Dataset S014 (XLSX)  Click here for additional data file
Genes (9): SPTBN1, DYNC1LI1, ZNF821, TSC2, NAXE, SSBP3, IL22RA1, PIGK, CNP

Column: pnas.2206758120.sd14.xlsx-Dataset_S14-MAGEL2
Caption: Dataset S014 (XLSX)  Click here for additional data file
Genes (9): SF3B1, OR10Z1, CTNNB1, IFNLR1, AEBP2, DSCAML1, SYT1, USP24, AK5

Column: pnas.2206758120.sd14.xlsx-Dataset_S14-NIPBL
Caption: Dataset S014 (XLSX)  Click here for additional data file
Genes (9): NIPAL3, NFIA, MTCL3, NR2F1, ALDOA, DNAJB4, PYHIN1, UQCRC1, CELSR1

Column: pnas.2206758120.sd14.xlsx-Dataset_S14-PAX6
Caption: Dataset S014 (XLSX)  Click here for additional data file
Genes (9): SMG1, USP1, BSN, HECTD4, STK25, ACKR1, PRKACB, ALG9, RUNX3

Column: pnas.2206758120.sd14.xlsx-Dataset_S14-POGZ
Caption: Dataset S014 (XLSX)  Click here for additional data file
Genes (9): GNAI2, JAK1, PHF3, BCL11B, FCRL6, DDAH1, ANAPC10, EXTL1, GSK3B

Column: pnas.2206758120.sd14.xlsx-Dataset_S14-HEPACAM
Caption: Dataset S014 (XLSX)  Click here for additional data file
Genes (9): SGIP1, TKT, ARHGAP30, ANAPC13, RPL5, CTBP1, PDIK1L, SMARCA2, SBF1

Column: pnas.2206758120.sd14.xlsx-Dataset_S14-HNRNPU
Caption: Dataset S014 (XLSX)  Click here for additional data file
Genes (7): CACNA1I, GTF3C1, SERBP1, ABCD3, ERC2, PBX1, ANKRD12

Column: pnas.2206758120.sd14.xlsx-Dataset_S14-KCNB1
Caption: Dataset S014 (XLSX)  Click here for additional data file
Genes (9): POGZ, MYH7, ATP1B1, SPRED1, LEPR, CNKSR1, PDHB, CENPS-CORT, AGL

Column: pnas.2206758120.sd14.xlsx-Dataset_S14-PPM1D
Caption: Dataset S014 (XLSX)  Click here for additional data file
Genes (9): APLP2, MYOC, SMC1A, PPP2R2C, IRF2BPL, DBT, DNAJC6, ATP6V1A, HMGN2

Column: pnas.2206758120.sd14.xlsx-Dataset_S14-PPP2R5D
Caption: Dataset S014 (XLSX)  Click here for additional data file
Genes (9): TOR1AIP2, ARF1, TUBB3, STXBP3, EP300, NDUFB4, RPS6KA1, SRSF11, USP9X

Column: pnas.2206758120.sd14.xlsx-Dataset_S14-NACC1
Caption: Dataset S014 (XLSX)  Click here for additional data file
Genes (9): WDR47, GRIN2B, NR0B2, ARFRP1, ALDH1L1, ZRANB2, SCN1A, EDEM3, RAPGEFL1

Column: pnas.2206758120.sd14.xlsx-Dataset_S14-NFIX
Caption: Dataset S014 (XLSX)  Click here for additional data file
Genes (8): ARPC4, SLC9A1, HECTD1, LRRC7, GNAL, SCN2A, KCNAB1, RGS2

Column: pnas.2206758120.sd14.xlsx-Dataset_S14-NTRK2
Caption: Dataset S014 (XLSX)  Click here for additional data file
Genes (9): AP2M1, GNAI3, ADNP, ATAD3A, RO60, CHD5, SYTL1, ANKRD13C, CHN1

Column: pnas.2206758120.sd14.xlsx-Dataset_S14-PACS1
Caption: Dataset S014 (XLSX)  Click here for additional data file
Genes (9): AMPD2, PCSK5, TTYH1, BBIP1, OPA1, AHDC1, CDC73, DICER1, FUBP1

Column: pnas.2206758120.sd14.xlsx-Dataset_S14-PIK3R2
Caption: Dataset S014 (XLSX)  Click here for additional data file
Genes (8): DLG1, GSTM2, PTAFR, ZZZ3, LRRC4B, CHD5, ZNF365, IPO9

Column: pnas.2206758120.sd14.xlsx-Dataset_S14-NTNG1
Caption: Dataset S014 (XLSX)  Click here for additional data file
Genes (9): USP33, CNOT3, CDC7, GSTM3, SESN2, EEF1A2, GAK, GRIN2D, GPR37L1

Column: pnas.2206758120.sd14.xlsx-Dataset_S14-OCRL
Caption: Dataset S014 (XLSX)  Click here for additional data file
Genes (9): L1CAM, KDM5B, CTBP1, ADGRL2, SDC3, AHCYL1, TAF1, CELF3, OLFM1

Column: pnas.2206758120.sd14.xlsx-Dataset_S14-PTEN
Caption: Dataset S014 (XLSX)  Click here for additional data file
Genes (9): TMEM151A, TENM4, PKN2, KCNA2, PUM1, ZC3H11A, RSPH10B, CEP63, ADD1

Column: pnas.2206758120.sd14.xlsx-Dataset_S14-PRKD1
Caption: Dataset S014 (XLSX)  Click here for additional data file
Genes (9): RSPH10B2, PIK3C2B, ZNF644, SLC25A23, CFL2, SLC4A4, ATP5PB, NKAIN1, GIGYF2

Column: pnas.2206758120.sd14.xlsx-Dataset_S14-PSMD12
Caption: Dataset S014 (XLSX)  Click here for additional data file
Genes (9): EGFR, SERINC2, CHN2, SNCA, CHN1, ABCD3, RAP1A, SRGAP2, VCP

Column: pnas.2206758120.sd14.xlsx-Dataset_S14-RAI1
Caption: Dataset S014 (XLSX)  Click here for additional data file
Genes (8): TMEM8B, CITED2, NRXN1, ARHGAP29, CAPZA1, PPP3CA, HCRTR1, CNOT1

Column: pnas.2206758120.sd14.xlsx-Dataset_S14-RPS6KA3
Caption: Dataset S014 (XLSX)  Click here for additional data file
Genes (9): TRIO, RPL5, CIZ1, RASSF5, SIN3A, RTN4R, COL16A1, ANK2, NRAS

Column: pnas.2206758120.sd14.xlsx-Dataset_S14-SLC45A1
Caption: Dataset S014 (XLSX)  Click here for additional data file
Genes (9): CPE, CYFIP2, ANXA5, ARHGAP5, MTF2, PFKFB2, TMEM39B, SYCP1, CLPTM1

Column: pnas.2206758120.sd14.xlsx-Dataset_S14-SCN1A
Caption: Dataset S014 (XLSX)  Click here for additional data file
Genes (9): SLC25A4, KPNA6, PTBP2, HHAT, ATP1A1, NBEA, COPB1, GAS7, ILF2

Column: pnas.2206758120.sd14.xlsx-Dataset_S14-TBC1D23
Caption: Dataset S014 (XLSX)  Click here for additional data file
Genes (9): TXLNA, DDR1, GOLPH3, SUPT5H, SYT7, LTN1, PHGDH, PRPF38B, CAPN8

Column: pnas.2206758120.sd14.xlsx-Dataset_S14-TRIP12
Caption: Dataset S014 (XLSX)  Click here for additional data file
Genes (9): PRSS38, RAB3C, CCDC28B, ZBTB7A, FBXL16, DEDD, SON, SEC22B, COL11A1

Column: pnas.2206758120.sd14.xlsx-Dataset_S14-TSC1
Caption: Dataset S014 (XLSX)  Click here for additional data file
Genes (9): PEX11B, SORT1, FZD8, WNT9A, SNCAIP, DMTF1, NSD2, AKT3, IQCC

Column: pnas.2206758120.sd14.xlsx-Dataset_S14-TSC2
Caption: Dataset S014 (XLSX)  Click here for additional data file
Genes (9): TRIM17, WDFY3, UQCRC1, DCDC2B, DNMT3A, UBAP2L, SV2A, ACSL6, CELSR2

Column: pnas.2206758120.sd14.xlsx-Dataset_S14-SATB2
Caption: Dataset S014 (XLSX)  Click here for additional data file
Genes (8): HDAC1, CACNA1E, DPYSL5, TNPO2, HEATR1, CACNB3, VDAC1, VPS45

Column: pnas.2206758120.sd14.xlsx-Dataset_S14-VPS13B
Caption: Dataset S014 (XLSX)  Click here for additional data file
Genes (9): DSCAM, PPP2CA, RBM15, EEF2, ARNT, ADSS2, WDR13, BSDC1, EPB41L1

Column: pnas.2206758120.sd14.xlsx-Dataset_S14-SLC1A2
Caption: Dataset S014 (XLSX)  Click here for additional data file
Genes (9): NDUFA2, GRIK5, SNX27, EPB41L5, GTF2I, AHCYL1, DESI2, NHSL3, CELF5

Column: pnas.2206758120.sd14.xlsx-Dataset_S14-STXBP1
Caption: Dataset S014 (XLSX)  Click here for additional data file
Genes (8): OR2T10, ATP1A1, CAMK2A, RIPOR1, S100A9, SRGAP3, YARS1, HIPK1

Column: pnas.2206758120.sd14.xlsx-Dataset_S14-TCF4
Caption: Dataset S014 (XLSX)  Click here for additional data file
Genes (9): CIC, ANXA6, MOV10, ZMYND11, HPCA, THRA, UBR4, S100A4, FOXP1

Column: pnas.2206758120.sd14.xlsx-Dataset_S14-PTPN11
Caption: Dataset S014 (XLSX)  Click here for additional data file
Genes (8): RAB13, CPLX2, PLD3, GALE, MYCBP2, DIP2C, KDM4B, TRIM33

Column: pnas.2206758120.sd14.xlsx-Dataset_S14-RERE
Caption: Dataset S014 (XLSX)  Click here for additional data file
Genes (9): CANX, CSDE1, PHC2, LARP4B, RPS27, MAZ, GGA1, NALCN, MAP3K14

Column: pnas.2206758120.sd14.xlsx-Dataset_S14-SETD5
Caption: Dataset S014 (XLSX)  Click here for additional data file
Genes (8): TPM3, DIDO1, FSCN1, CSMD2, ATP1A1, TUBB2A, GLUL, NF1

Column: pnas.2206758120.sd14.xlsx-Dataset_S14-SGSH
Caption: Dataset S014 (XLSX)  Click here for additional data file
Genes (9): ZMYM6, GSPT1, ADAR, CHD3, PLXNA1, SNPH, FBH1, SOX4, MAN1A2

Column: pnas.2206758120.sd14.xlsx-Dataset_S14-WDR26
Caption: Dataset S014 (XLSX)  Click here for additional data file
Genes (9): DDR1, DNMT1, NOTCH2, UBR4, PMVK, CELF2, PPP2R5B, SFPQ, GTF2A1

Column: pnas.2206758120.sd14.xlsx-Dataset_S14-SMARCA2
Caption: Dataset S014 (XLSX)  Click here for additional data file
Genes (9): KCNA2, HSPA1B, PIAS3, GTPBP3, ZMYM4, PBXIP1, CUBN, EHMT2, CACNA1H

Column: pnas.2206758120.sd14.xlsx-Dataset_S14-SOX5
Caption: Dataset S014 (XLSX)  Click here for additional data file
Genes (9): NPTXR, CNTNAP4, PACSIN1, GUK1, SHC1, STAM, NCDN, USP7, PRPF3

Column: pnas.2206758120.sd14.xlsx-Dataset_S14-SYNGAP1
Caption: Dataset S014 (XLSX)  Click here for additional data file
Genes (8): USP7, RPRD2, MTX1, CLSPN, CPNE5, GABBR1, NFIC, HDGF

Column: pnas.2206758120.sd14.xlsx-Dataset_S14-TRAPPC6B
Caption: Dataset S014 (XLSX)  Click here for additional data file
Genes (9): INTS9, HSP90AB1, PKLR, NFIX, BTAF1, SKIDA1, KDM2A, AGO4, SETDB1

Column: pnas.2206758120.sd14.xlsx-Dataset_S14-RHEB
Caption: Dataset S014 (XLSX)  Click here for additional data file
Genes (9): AGO1, RIMS1, WAC, PI4KB, NACC1, ATP6V1B2, FDPS, IST1, PRPF6

Column: pnas.2206758120.sd14.xlsx-Dataset_S14-PRODH
Caption: Dataset S014 (XLSX)  Click here for additional data file
Genes (9): AGO3, LANCL1, SPTBN4, ARHGEF2, PPP3CA, SNX27, GNA12, SVIL, REV3L

Column: pnas.2206758120.sd14.xlsx-Dataset_S14-SLC9A6
Caption: Dataset S014 (XLSX)  Click here for additional data file
Genes (9): LMNA, SPEN, GNAS, ZEB1, THRAP3, LETM2, TMEM151B, POGZ, ACTB

Column: pnas.2206758120.sd14.xlsx-Dataset_S14-SNX14
Caption: Dataset S014 (XLSX)  Click here for additional data file
Genes (9): MAP4K4, DLGAP2, RAC1, RORC, MEF2D, CCT3, MNMIP1, ASAH2, THOC2

Column: pnas.2206758120.sd14.xlsx-Dataset_S14-WAC
Caption: Dataset S014 (XLSX)  Click here for additional data file
Genes (9): CSTF2T, CSF3R, TTYH3, MAPK7, HAPLN2, FRY, BRSK2, AMPH, CHTOP

Column: pnas.2206758120.sd14.xlsx-Dataset_S14-YY1
Caption: Dataset S014 (XLSX)  Click here for additional data file
Genes (9): MAZ, INPP5B, DBNL, ARID5B, BCAN, CDK17, CRTC2, CACNA1G, JAKMIP1

Column: pnas.2206758120.sd14.xlsx-Dataset_S14-SHANK3
Caption: Dataset S014 (XLSX)  Click here for additional data file
Genes (9): ATP2B2, MFSD11, USP22, RRAGC, MED12L, OGDH, ACKR1, INTS3, CTNNA3

Column: pnas.2206758120.sd14.xlsx-Dataset_S14-SIN3A
Caption: Dataset S014 (XLSX)  Click here for additional data file
Genes (9): UNC5B, TAGLN2, PPIA, MACF1, OGT, WNT7B, PSAP, ILF2, MORF4L1

Column: pnas.2206758120.sd14.xlsx-Dataset_S14-STAG1
Caption: Dataset S014 (XLSX)  Click here for additional data file
Genes (9): MTHFD1L, USP54, GATAD2B, ATP5F1B, CREBBP, DIP2C, RLF, IGSF8, STX1A

Column: pnas.2206758120.sd14.xlsx-Dataset_S14-SYNE1
Caption: Dataset S014 (XLSX)  Click here for additional data file
Genes (9): DENND4B, ATP1A2, ABR, NSMF, MTIF3, COL9A2, POLR3A, MDH2, POLR2B

Column: pnas.2206758120.sd14.xlsx-Dataset_S14-TAF1
Caption: Dataset S014 (XLSX)  Click here for additional data file
Genes (9): ATP1A4, NEDD9, SMAP2, MYL12B, LRIT1, CHST2, GNAI1, UBAP2L, IRF2BP1

Column: pnas.2206758120.sd14.xlsx-Dataset_S14-UBE3A
Caption: Dataset S014 (XLSX)  Click here for additional data file
Genes (9): PEA15, ZBTB18, PCLO, SHANK3, MYO1B, SMARCC2, ATP8B2, ZFP69, PTEN

Column: pnas.2206758120.sd14.xlsx-Dataset_S14-UPF3B
Caption: Dataset S014 (XLSX)  Click here for additional data file
Genes (9): FOXO6, NBR1, TRIM46, GAPVD1, ADAM22, FYN, KIF20B, COPA, CACNA1E

Column: pnas.2206758120.sd14.xlsx-Dataset_S14-RNF135
Caption: Dataset S014 (XLSX)  Click here for additional data file
Genes (9): CNNM2, SLC22A17, LARP4B, GNB2, HIVEP3, ASH1L, NDUFS1, NDUFS2, BTAF1

Column: pnas.2206758120.sd14.xlsx-Dataset_S14-SMC1A
Caption: Dataset S014 (XLSX)  Click here for additional data file
Genes (9): GON4L, VGF, GUCA2A, EGR1, NECTIN3, KIF11, SMCHD1, TOMM40L, ANKRD17

Column: pnas.2206758120.sd14.xlsx-Dataset_S14-SMC3
Caption: Dataset S014 (XLSX)  Click here for additional data file
Genes (9): SLC35G1, NFKBIL1, KHDC4, KCNMA1, CRTC3, DLD, PPCS, CLIP3, HSPA6

Column: pnas.2206758120.sd14.xlsx-Dataset_S14-TTI2
Caption: Dataset S014 (XLSX)  Click here for additional data file
Genes (9): CCDC30, IDS, NRDC, NRCAM, SLC25A6, SORBS1, CLK2, MGST3, TAOK1

Column: pnas.2206758120.sd14.xlsx-Dataset_S14-UNC13A
Caption: Dataset S014 (XLSX)  Click here for additional data file
Genes (9): DGCR2, ARHGEF2, BLNK, CFAP57, MPC2, CAV1, PAFAH1B3, TULP4, BRWD3

Column: pnas.2206758120.sd14.xlsx-Dataset_S14-ZBTB20
Caption: Dataset S014 (XLSX)  Click here for additional data file
Genes (9): ATP1B1, WASL, PANK1, ERLIN1, UBQLN4, SPTAN1, ATP5F1A, TIE1, DYNC1H1

Column: pnas.2206758120.sd14.xlsx-Dataset_S14-ZNF462
Caption: Dataset S014 (XLSX)  Click here for additional data file
Genes (9): CHCHD3, PCBP4, ELOVL1, TUBB2A, KIFAP3, WASF1, BTRC, BRD1, LMNA

Column: pnas.2206758120.sd14.xlsx-Dataset_S14-ZSWIM6
Caption: Dataset S014 (XLSX)  Click here for additional data file
Genes (9): PHIP, DNM3, PCID2, LDB1, MEF2D, RFX2, SLC17A7, EXOC4, SZT2
